Paper: PMC2577924 (part 2 of 2)
Gene lists read by software from the paper's tables and supplementary files (Rummagene). Names were converted to human gene symbols, whatever the organism studied; row order is not kept.

Column: pgen.1000275.s006.xls-Table_S6-Unnamed_2
Caption: antibodies (see Text S1 for data analysis) and 408 AML1/ETO binding peaks were identified (**Table S6**)  408 regions on chromosome 19 bound by AML1/ETO identified on the Chr. 19 Array.(0.12 MB XLS)  Click here for additional data file
Genes (213): MOB3A XRCC1 SSBP4 TCF23 ZNF561 HNRNPUL1 RAB3D TMPRSS9 NECTIN2 FTL ELL TDRD12 COLGALT1 PRKD2 MIDN CCL25 ARHGAP45 HCST SLC27A1 ARRDC2 BLVRB PRG2 PGLYRP2 EPS8L1 DOT1L ZNF302 KLF16 RPL36 SGTA KLF1 FXYD5 SBNO2 ZNF549 AZU1 TGFB1 SAFB2 RAB8A TPM4 SNRNP70 SIGLEC12 RAB4B KDM4B CD79A SLC39A3 FLT3LG SLC17A7 NUMBL NRTN TRIP10 ADAMTSL5 NKG7 GNG7 PEPD RFX2 POU2F2 RPS19 RCN3 ZSWIM4 SLC27A5 AP3D1 GATAD2A FCHO1 CFD ZNF565 MYO9B LRP3 CCDC9 POLR2E HPN GNA15 CLEC11A EMP3 DEDD2 JUNB RPS16 FCER2 AKAP8L ADGRL1 GTPBP3 MRPL34 LSM4 RNF126 LAIR1 SHANK1 RASGRP4 UBA52 QPCTL ZFR2 MAP2K2 ZNF529 ACTN4 MKNK2 GPR108 PTBP1 LSM14A BCL3 MAP1S MYADM MED29 CEACAM16 CYP2F1 C3 SLC8A2 VAV1 SIN3B GP6 PTGIR ADGRE2 S1PR4 PGPEP1 TPGS1 PNKP ERCC1 ZNF446 TBCB TCF3 SPC24 TNFSF9 RAB11B VRK3 SLC1A5 LDLR ZNF230 CAPN12 GMFG JAK3 ZNF671 S1PR2 CSNK1G2 SIPA1L3 LTBP4 GRAMD1A MCEMP1 ANKRD27 GMIP MED25 LYL1 TYK2 PTOV1 ETHE1 ERF BBC3 RABAC1 ZNF566 RPS9 EML2 LRG1 MED26 SAE1 STRN4 ELAVL1 PNPLA6 KANK2 POLRMT PPP6R1 NDUFA11 SERTAD1 PLAUR FCGRT CALR DPF1 PEAK3 SLC25A23 UNC13A CAPNS1 SIGLEC10 IL27RA CREB3L3 SLC35E1 PPP1R15A MAP4K1 KCNN4 PIP5K1C UHRF1 ZFP36 B3GNT3 F2RL3 FBXO17 ADGRE1 HSH2D ZC3H4 PPP2R1A TYROBP PLIN3 ATG4D SIGLEC6 KCNC3 DBP ZNF296 ICAM1 TRIM28 ZNF584 PPP5C LILRB1 CACNA1A IER2 GADD45B CIC SUGP2 NFIX ETV2 TNFSF14 TMEM205 NOTCH3 UPF1 ZNF546 DNM2 MYO1F PRAM1 INSR NIBAN3 SH2D3A VASP

Column: pgen.1000275.s001.xls-Table_S1-Symbol
Caption: Functional pathways enriched in AML1/ETO target genes. The list of all AML1/ETO target genes (**Table S1**)  AML1/ETO target regions in human promoters identified by ChIP-chip on the NimbleGen Human Promoter Array set.(0.32 MB XLS)  Click here for additional data file
Genes (2334): DNAJB6 STXBP3 GHRL DPEP2 MOB3C FAM184A PPP1R16B TMEM94 ELMO1 PHOSPHO1 SH3RF1 KIF9 LTC4S ZNF839 CENPU MILR1 NEIL2 SDR39U1 RARG TGS1 RHOF CTSK TTLL10 LRR1 PTPN7 ELAVL1 ATP11C MRPS11 MIA2 RIOX2 FAM76B CCNA2 WDR55 P4HA1 LPCAT4 CXCR3 EHD1 UBE2B STXBP1 CBX4 PTPN6 SKA2 FNDC11 GFPT1 ELL ATP10D ABCC4 LAMA3 GUCY2D SLC2A4 SNRPN ARCN1 GRB2 HERPUD1 N4BP2 CTDSP1 BAZ2A YAF2 SLC9A6 CACNA1C FBXL19 ZNF566 PANX1 NHLRC2 TNFAIP8 GSDMB SULT1A1 TEX264 MMS22L KIAA0408 ZNF133 GRPEL2 KCNN1 SLC38A1 ADCY3 RLIM ARAP3 ARF3 HOXC6 ECE2 ZNF683 TPGS1 DDAH2 PTPN23 ZNF638 CSE1L EHD2 GAS6 ADGRE2 SASH3 IFT57 GNAQ FBXW7 RUFY3 NAA40 PARP1 H4C1 CYC1 ADORA3 ITGAM TMX4 SFRP4 SPMIP6 RNF7 DHX34 ATXN7L3 ANKRD36 MARCKSL1 TUBB KRIT1 FGR CD63 PANK1 PLAC8 DNAH2 ZNF75A CACNB4 RNF111 RNF139 MTERF2 SQLE GPHRA ASXL2 DUSP1 FADD ZMIZ1 POLG SLC4A4 ESCO1 HNRNPK TRPV2 NCR3 ID2 MAP1LC3B TRIM2 FKBP7 OGT ACKR3 INTS10 RFFL SMAD7 USP3 TRAF4 ALKBH2 FBXL14 SH3GL3 CCPG1 ASS1 UGGT2 PRKAA1 UBE2A HEXIM1 ARHGEF17 PEAK3 CLN6 SETX SUPT4H1 NDUFV1 CKMT1A MOB3A HSPA1A C6orf62 SNX17 HYLS1 HELLS ADK PANX3 PSMA5 GTF2A2 NRIP3 PI16 MAPK1IP1L TRAF6 PRICKLE2 GIT1 RCN1 UEVLD SLC25A35 SESN3 AP1S2 RAP1GDS1 LZTR1 OCIAD1 MRPS27 ABCA7 KAT2B MED10 SPOP ADRB2 CALML4 TSG101 INSIG1 PALMD TRIM28 ARHGAP9 LDLRAD4 FNTA SULT1A3 TRIM58 TBCC GNPDA1 SYDE2 CARD9 STT3B SLC15A1 CCDC14 TBC1D2B CCT3 COQ8A PCYT1A BBC3 PIAS2 LEFTY2 SINHCAF PJA2 ABRACL AGTPBP1 MICB KPNB1 FXYD6 VPS37B NCLN FAS GRN TAGAP HCK TGFBRAP1 MSH6 ZNF470 KCNK7 MED25 E2F3 TMTC4 IL12RB1 BIN2 MTMR4 CCDC88C ECM1 CELF2 S100P MARS2 GBE1 ATP7A ZNF718 AMACR STK24 DTNBP1 AKAP9 PSPC1 BARD1 ADGRG5 ST3GAL4 VHL MMP9 STK40 ITPR2 CHD1L TRIM38 SIGLEC6 LNX2 DOCK2 DENND4A GTPBP8 PARVG NUP62 TSPAN33 DCAF6 ZSWIM4 ANTKMT SPG11 CST3 SYT8 NREP DHRS4 SCIMP FES PEX13 YTHDF1 EEF1G CLPB MORF4L2 RPA2 NUP210 ARF4 CBS CSDE1 GPR84 AKAP13 SLC2A1 PTPN12 PAAF1 AFF2 ATF2 LYL1 POMT1 ICAM1 CUEDC1 TMEM242 NCF1 PTGS1 CHD9 PDLIM2 EPN2 CLU DPYD C2CD2L SLC16A6 LRCH1 DLX2 MEF2D NANP AUNIP HNRNPAB MEX3B C18orf54 LIPT1 NFKB1 ESYT2 KCNA3 WEE1 HSF2 ADORA2A MORC3 VTA1 NIPBL GAB2 TMEM39B MGME1 NUFIP2 PDE4D ITGA6 RAB1B ADSS2 FAM8A1 LAP3 NFE2 HDGF BEND6 SNX12 ABR TRERF1 NQO2 TRIM39 CAV1 ALCAM TRIM69 AP3S1 GINS1 ALS2CL ANP32B BTN3A2 ARID5A CLOCK ARMC5 CTNND1 CACUL1 BIRC3 DENND5A MAPKBP1 RELA SUPT3H PTCH1 SAMD10 SHISA5 TAPBP RNF157 H2AC18 CCT8 SH3BP1 CCND2 AURKB RRAGB SFT2D1 CDIPT MCAT NBR1 CLDN12 COX6C ABHD17B IDNK CARD8 CREB3L3 PYCARD PRNP TMCO1 OSGEPL1 LTN1 ERG KDM4C L3MBTL1 RASSF2 ZBTB7B SRSF11 MDH1B STAMBP CMTR1 SYT15 IDI1 MGST2 GRAMD1A BMF TARS1 DIAPH1 MBD2 ANKRD39 CELF3 CLDN9 TAF1D PDE8A PTK2B POLR2H SAYSD1 RGS3 EIF1B RASSF3 SRPK1 FTL ARK2C KLHL42 INPP4A RGL2 PGRMC2 EXOC6 XK TOMM70 UGDH CENPF RSPH3 SORBS3 TNS1 UACA MKNK1 ALDH3B1 RRM2B TRNAU1AP CDKN1A FOXO3 FAH PHF13 TIGD6 EAF2 SRSF5 FADS3 MEF2A TAX1BP1 POMP POLDIP3 PLAAT4 CRADD RIN1 ADGRL1 GMDS UBQLN1 DCTD TMEM187 ARIH1 KCNC3 POLI TMED10 SNTA1 PRKRA PLEKHO1 TUBA4A HNRNPU CTTN FZD1 YBEY CDYL USP33 RAB3D ST7L SELPLG APOBEC3B TUBA8 SLC39A11 FBXO25 GATAD2A FXR1 H3C15 LONRF1 CSRNP1 SLC35E3 CD244 PROC RSRP1 SPSB2 KIFC1 UVRAG SYNJ2 LRRC58 SHMT1 CIROZ PAX8 CENPQ CCL3L1 CHD3 FLOT1 MAGEF1 ERO1A MMP25 ARL15 DYNC2H1 ZBTB25 TOR3A PILRB NCAM1 CWF19L2 FKBP5 LRRC8C ADIPOQ TTC33 ABRAXAS1 BAG6 NIPAL3 CYTH4 ETS1 ISOC1 NHEJ1 ANXA7 CUL5 HMGN4 PTX3 H2BC5 PARS2 UBP1 PWWP2A ARHGEF10 PIGS LYG2 ZSCAN31 RRAGA CHRFAM7A RASSF5 ZNF397 ATG10 PSMA3 METTL22 PCDH7 TNK2 PANK2 ATP2B4 ARL5A RBBP8 H2AC7 PLAUR ANO10 MRPL32 H2AZ1 ALOX5AP MYO1B SPN ASRGL1 CD4 CANX NUP85 NCAPH CDKN1B SNAPC3 PLEC BZW1 HERPUD2 RNASEH2B SLC6A6 EMC9 HILPDA ODF2 LMNA PRKAR1A MED26 CD55 REEP4 RAB27B TMEM41B CCT2 TIMM17B RNH1 NCF4 RNF121 RMDN3 PIAS3 FCER2 CPQ LST1 SLC35A1 ATP8B2 CLTC PICALM KLKB1 SMARCC1 SGO2 TMEM18 HNRNPA0 NAB2 SNU13 AMZ2 HBEGF PPP1R9B NUDT9 PTPN22 PRR7 KMT5A TP53BP2 TAF5L SNTB2 ST3GAL5 PIGY COASY VAMP1 CARF ATAD2 USP22 WDR75 IP6K1 WDR4 UBE2K VAMP2 GKAP1 ESAM HCCS BRD9 NFYB IL1B TPM3 LSM5 SEC14L1 RGS14 ECT2 ARHGAP4 MTFMT ETHE1 TRIB1 R3HCC1L REL FMNL1 WNT10B NLRP3 STX11 VPS37A TTYH1 UGP2 JARID2 DCK TGM6 ANKHD1 IER2 RAD23B SRSF3 CD300C GRHL3 USP6NL CST7 CD79A TDRD3 GLRX5 BAK1 MNT RDX FICD XPO6 MYRFL APOOL ZZZ3 CORO1A TSPYL1 CLK3 TP53I11 PPP1CB LPCAT1 NDUFS5 NUDT6 C1RL EPX ATP5MK OSBPL3 FAM86B1 NRSN2 C1orf21 NIPAL2 THUMPD3 COMMD6 HPCAL1 SH2B3 BTF3L4 ATP1A4 DRC4 ARRDC2 ACOT7 IQGAP1 SLC16A9 DUSP19 ACOX1 TRAM2 CD59 ASB2 C6orf89 VAV1 CTC1 ZNF608 EIF5A2 WDR70 RPE ANKRD28 PGLYRP2 ITGBL1 SC5D MT2A UPF3A FDX1 LPIN1 SELENOI IRX5 CLEC4C H2AX FRA10AC1 FXYD2 EZR TATDN1 NOD1 STK17A MPO DOCK10 LAIR1 LILRB2 ZDHHC13 LIMD2 PIM1 GRAP2 C4A EIF3K RBM38 LTBP4 PRKD2 PRAM1 CAMK2N2 UBAC2 DNAJC8 NDUFAF1 DGAT2 KCMF1 CD44 HHAT ARHGEF25 STAU2 SLC75A1 IL27 ARHGAP25 COXFA4 NUP98 TAOK1 MALT1 SLC16A3 PLXDC1 ASXL3 GNG12 ARHGAP45 SEMA4B S100A10 C2CD2 SLC39A14 BCL9L ARAP1 DROSHA DDHD2 IFIH1 KCNH4 LAMB3 RERE EIF4G2 FURIN VPS29 RFTN1 PRKAR1B LRRFIP1 PDK2 LRP8 SLC7A6 GPR132 DDN MAD2L1BP TNKS ALAD ADIPOR2 ELOVL5 SLC45A4 SPTBN5 TNFSF14 EEF1AKMT3 SLC67A1 NUP205 RSRC1 PPP2R3B PIGC POLR3K SLC35D4 SGSH ILK METTL21A DLAT KLF9 ZRANB3 MANF ENO1 IRF2BP2 RNPEPL1 TGM2 AVL9 PARP8 EIF4G1 PHGDH USP2 PRKCE ACAA1 SCNN1A WWC2 ITGAX ABCB9 ZNF22 RAB3GAP2 RPS8 CHRNE TNXB MICU2 PPM1A DKK2 PDZD8 ARL6IP5 HDAC5 GGT1 IDE KLHL23 CAPNS1 SCML1 SAXO6 CHST12 ATP5MF IL1RN COL1A1 ZDHHC14 TNFAIP2 PPP1R12A TMEM123 SV2A CPAP CBX3 PRDM11 UBAP2 GGA1 LAT FCER1G HLA-B ACTN1 STK16 EFNA5 PSME2 TNRC6B PAN2 TUT1 SLC39A8 MAST2 ZKSCAN3 CUX1 LRIF1 ATP2A3 CACNA2D4 NR3C1 GFI1 CLCC1 SBF1 XPC BLOC1S6 ELF2 ORAI1 MRPL42 STON2 CEL GLIPR1 ZNF276 CD93 MARCHF3 PNOC IQGAP2 BRPF1 GPR180 TMEM60 BACC1 ABCG2 STAP1 CEP19 JMJD6 DENND3 SRSF6 DENND1C DHTKD1 PDIK1L ELOVL3 STXBP5 PAPOLG MREG NME1 PRPF38B SAC3D1 TMEM8B MRPS30 SAMHD1 DMXL1 PPP1R14B APOD RHOBTB1 GSK3A TRA2A IPO7 PIKFYVE NUCLEOLIN AMD1 MAML3 IVNS1ABP SCARB2 ARL6IP1 ITGB2 PIP5K1B TDRKH SRGAP3 CACYBP TNFSF13 SS18 FBXL3 STK26 TIMM9 PIP4K2B TYRO3 THEMIS2 REV3L MB21D2 UMODL1 DDI2 DCUN1D3 TBL3 SMG1 ALMS1 MDFI HECTD1 KLF10 TMC8 DENND2D TRNT1 PCBP1 MX2 SMARCA5 HMGN2 RAD52 PLEKHA2 OXA1L UNC79 CTSC OAS3 RUBCN GRK2 CALR MRPL54 C16orf54 ZNF557 INKA2 NGRN RHEX ZFAND5 SLC31A2 ABTB2 VASP SLC1A4 ANK2 STK10 FYN PDS5B CASP10 RNF24 RNF4 HNRNPH1 ADAMTSL4 CIZ1 RCBTB1 ITPRIP TMEM243 ADCY4 PPT2 WDFY3 C14orf93 LSM14A ZNRF2 STIL FRMD8 CHMP4A EPRS1 PNPLA7 GMFG F3 SPTY2D1 TRIM14 IFIT1 GMPPA RHEBL1 TMEM260 TPT1 FAF1 ZMYM6 ABCC1 ETAA1 NFATC2 EPM2AIP1 P2RX7 MTF2 STBD1 ANAPC5 DTWD1 SYK C3orf38 PLEKHM1 TNFRSF10D SLC16A13 MIDEAS RNF168 NR2C1 SUCO TRA2B ANKRD26 HENMT1 ZMYND8 LRSAM1 SNX14 TNFRSF9 CNP IL17RE ITGAL ELP3 CERK TLR5 CMTM6 STAT5A TOB1 N4BP2L2 SLAIN2 HMOX1 KIAA1217 KAT6B GOLIM4 RBM6 RCOR3 FLCN POLR1H STAT6 RPS10 IL6 IL12A FGD6 RETREG2 HYAL1 RSPH14 KCNQ5 RNASEH2A FAM43A SLC12A9 ARHGEF2 PTPDC1 HOXA13 DDX6 HARBI1 PLAG1 SEMA4C YPEL1 ANKRD11 SLFN11 TGFBR2 TBC1D2 LAPTM5 NAGK RNF141 NR1D1 UBE2W TSC22D1 MEIS2 DCP1B FOXP1 MBP SSH2 CDC50A NRP1 RAP1A MYO1G STK17B AAAS SATB1 ARID1A AGO2 CSNK1G2 SMG5 AGBL3 HMGB1 GMNN RNF213 PGM3 OSBPL8 TRMT10A SH3PXD2A CYRIB PCMT1 MGAT5 ATXN1 CGAS DOLK TRMT1 KDM5B SIKE1 CDC14A RPL36 VOPP1 LPO LCP2 BBS2 MOB1A NKAPD1 MAP4 ULK4 DCAF8 ADPGK SLC31A1 IER5 SEPTIN1 VPS13C TUBGCP3 XCL2 KCNQ2 ATP8B4 POC1A BIRC2 NDRG1 DBP SFXN3 SQOR PELI3 MT1G ICE2 LASP1 ARL4A PPP4R3A YY1 SBDS FBXO31 KCTD20 GTPBP1 CALU RAB24 MLLT3 THUMPD2 CENPK PTP4A2 DTX1 CD69 ABLIM3 RNF125 RPL28 ARHGAP24 APOL3 UCN2 CAPG KRTAP5-6 FOXN2 LONRF3 PRKCB GABARAP MED23 IFNGR1 PRDX5 ZNF451 HERC3 VPS13B ANKRD27 PTMS NT5DC3 CPLANE2 NFKBID APBB2 SPG21 TRIM26 MPC1 NOTCH2 PFKL SLFN13 RRAGD PCDHGC3 CBX8 GCFC2 ZBTB8A TBX6 MIDN IFITM2 HEBP2 CEP170 YBX2 PLEKHO2 C9orf72 CDK17 TNFRSF1A SEMA4D FBXL17 GNAI2 FBXO17 CPNE2 KDM1B MFNG HSP90AB1 NIBAN2 CTDP1 LARP1 ZDHHC20 TBKBP1 HLA-DMB DGKD EML2 PHLDB2 ESRRA AIF1 TENT5A ADAM22 ATP6V1B2 MGST3 SLC66A1 APMAP CDKL1 STAMBPL1 IGFBP7 TEDC1 NEIL3 PARP16 OBSCN ZNF124 CD6 TLK1 DCAF7 FAM216A GMCL1 DDIT4 BACH1 DDX42 KLHL24 SOX12 MAPK7 IRS2 SLC17A7 SLC39A1 CLSTN1 SLCO3A1 HCST RASA3 GSN TIPE2 CEP68 CHRAC1 MUC16 INAVA PTGDR MDM2 RASGRP2 SIAH2 TMEM165 NMRK1 CRH MCM7 CFAP418 MAN2C1 PPCDC TBC1D10A ACSL1 TUBA1A EMID1 LGALS3 CA10 SPRY2 HES1 CBL NKD1 ANKRD31 NICN1 ITGA5 RAB3GAP1 ZBTB2 PRMT2IP HAPLN3 NMT2 PM20D2 SPATC1L JAK3 FAR2 TTC14 OR4D1 HYOU1 TARBP2 TMBIM6 TNPO1 MKRN1 RTN4RL1 PIGL KLHL32 GTF2A1 THAP9 TBK1 OSM PPP2R1A SAE1 ERBIN TMBIM4 ETV6 SLC7A6OS SH3BGRL3 PIGV IKBKB ACY1 DERL3 INPP5D LIPH SLC38A12 CERS5 AHNAK SLC8B1 UBA1 FAM219A C11orf24 EIF3C CXXC1 BAALC RPL19 PXK ZFP36 MYO1A BCR ASB1 NUP107 YPEL3 ZNF671 RHOG OR6T1 CDK3 KDM3A SYNJ1 PCDH12 FCHSD2 RMDN1 ANKRD35 PRRC2C SH2D3A SYPL1 TPD52L2 SMPD2 KMT2A TTC3 ARFIP1 DGKE H2AC13 NLRC3 PRR14 ZNG1A NRROS HADHB SEH1L MTO1 PIP4P2 UPP1 RPS3A TMEM53 HEXB ZNF143 LUZP1 LGALS12 WBP4 TARS3 DPAGT1 NEURL3 ATP6V1C1 PDP2 HMGA1 UBXN7 SCD CCL4L2 APOBEC3F CEP83 ADGRG7 MYO18A CABLES1 ENPP2 MPHOSPH8 DHRS7 CFLAR CYB561 PIK3AP1 LCK RNF39 STMN1 DISP2 COLGALT2 PAQR8 GAB1 TNFRSF12A EHBP1 KIAA1191 RBBP4 ABCG1 IKBKE PLEK ZBTB45 CIC CDK10 SLC20A1 DDX11 SULT1B1 YEATS4 TMX1 SPATA1 PAPLN FEM1C DEDD RAB4B HS1BP3 FABP5 STXBP5L FZD4 CHST14 RPL10 PALS1 SNTB1 NBPF12 ZNF395 MANBA SLC39A13 TFEB NUP133 TTC7A HOXA10 PABPC1 SLC25A25 BLM TMPRSS13 MCM3 CCDC38 LSP1 SPART FANCI HUS1 HSD11B1 NANS PACC1 HMG20A NLRP1 ADRB1 RAD50 USP47 RUNX3 TM9SF2 MC1R MGAT4B PSIP1 TSC22D4 CNTRL EEF1A1 SDS SCMH1 SEC31A WDR47 SGO1 RIPOR1 ADSL ABCD1 RNF166 FUT7 BNIP2 RGS19 B3GNT5 ATG4C H4C3 LMNB1 ZBED3 NOP56 ACACB NUDCD1 GMPR PSMG1 KRTAP5-1 IMP3 ARMC8 IL31RA PPM1M UNC5D CARD19 CNOT11 APOL2 GADD45B TIA1 ZNF706 MOV10 MAP2K3 TENT4A RAP2B VEZF1 UCHL5 ERLIN2 TNIK PTPRE RAET1E CCL4 SNRNP200 RBMS1 ASNS TRIM25 ADAM17 TIPARP SMPD3 ADAMTS4 CD72 KCTD6 RPRD1A CUZD1 AKAP10 PPP1R14C C21orf91 TRIM56 NECTIN1 RCBTB2 TM2D2 C1orf162 BLTP3A CASP7 ZBTB12 SYTL2 PLOD3 PCED1B KIAA2013 TRIM41 BIN3 DOCK4 CFAP20 PPP2R5A ATN1 BUB1 KRTAP5-8 B3GALNT2 RAC2 WSB1 LY96 RSU1 CPNE8 ARHGAP30 CREB3L2 NUDCD3 CDC42 TNFRSF6B USP15 NADK2 MLLT6 SSR1 CDKN2C NFKB2 PAXIP1 EPAS1 ERMP1 ITGA11 ANKRD46 XAF1 PDE7A MON2 CORO1C TM4SF19 ZNF280C SLC43A1 PACS1 PPFIBP2 TBC1D14 DHCR24 GPR35 PCM1 CCNQ GXYLT1 USP48 CPEB2 KRTAP10-9 UBE2D3 THAP10 GAB3 FSD2 RSPH1 PCK2 TRIP11 ZMAT3 REXO2 FAM135A TSPAN5 NUP58 RCAN3 ANKRD44 SDE2 VAMP8 USP4 PRPF40B RRN3 ROCK1 F2RL3 EOLA1 TNFSF4 SNAP29 TRPM2 S100A5 SLC19A1 UBE2D2 PRG2 PCF11 MPRIP SLC16A1 ARRB2 WDFY2 ETV5 TAF8 TP53INP2 CEP85 DNMT3B PFN3 G3BP2 SLC50A1 SLAMF1 SLC25A12 MAFG MTHFR OAF EMB PIF1 RAB3IL1 FBXL4 NAA50 PGD IL10RA BSDC1 CRY1 PHF19 STYK1 KIR3DL1 LMBR1 RTL3 RAB11FIP1 FLOT2 MRPS26 SYNC RIC1 HS2ST1 PPT1 ATF5 ATF7IP2 ASXL1 MID1IP1 MICA SLC1A5 KCNH8 SRRM1 KCTD7 YWHAZ WDR82 BAZ2B TES DLX5 CCNE2 SPATS2 RFXAP IL6R ATP23 PPP1R3B TIAL1 COL9A3 CES2 CCNDBP1 PPP4R2 CCDC6 CDT1 NAPRT RAP1GAP2 C3 SIN3A NINJ2 FUT4 CCNB1 ABHD2 MRPS12 GPD1L MARCHF10 ICAM3 CSTF2T ID1 HEG1 TCF12 MED7 PPP3CB TUT4 SNX16 BST2 CTSG SMYD2 SEPHS1 LDHD CDK9 GABPB2 PIK3R2 TTC5 IL24 LRRC15 CHST2 CAT TREML2 INO80 CYP2W1 JADE2 STK4 TSLIG3C ITPRIPL1 GCAT GNA13 ZNF700 RNGTT SBF2 DSTYK SEC62 SLC22A5 ALG6 TSPOAP1 GLI2 VDR TIMM17A JUN MKKS FBXL18 PGGT1B NFATC3 PRDM1 MARK2 NIN DMTF1 DIP2B PIK3C2B FSCN3 TATDN2 RNF5 CDC7 SAMD8 TAF15 INTS8 NABP1 IRF2BPL BCOR PBX2 CEBPG FDPS INHBE CACNA1I PIGR LY86 SMARCE1 TFAM EXD2 MED13 PLPP5 TSPAN4 FAM222B STRN3 KIF18A EXOSC9 TOX2 GBA2 SLC33A2 PTEN STRN PHF12 HSD17B1 AP3S2 RPL39L KMT2E AKAP8L EGR2 WT1 POLRMT CBFA2T3 FAM13B ZNF335 NUDT4 CALCOCO2 BRCA2 FZD2 CSF2 TOM1L2 WDR46 KANK2 ARPC5 PROCR PIBF1 PPP3CA ERCC1 GPR63 GAK CIAO2A WDR76 DPP9 ATF1 MAPK6 FERMT1 TNFSF10 NIBAN3 BMP2K DNAJC1 IRAG1 PA2G4 SCAF11 CYBRD1 ZSCAN16 LRFN4 CD37 P2RX1 CBX5 TGDS MYLIP SF3A2 CEP135 ATOSA MAP4K4 BNC2 DNAH11 P2RY6 MSN CDCP1 CLDND2 SYNRG PRDM2 SERPINE2 SRCAP KLHL8 BLVRB TMEM87A RBPJ CREBL2 LRCH4 OSBP2 ACAP1 CDK6 DCAF5 MVP ZNF436 SLC25A13 BCKDHB DUSP22 ELMO2 NDUFC2 HES7 ANXA6 DOCK11 TAGLN2 P2RY12 HMGA2 PRDX1 GLI1 SCARB1 DPY19L4 NKTR TNFRSF14 USP16 INKA1 OGFRL1 CYFIP2 ATP11B CCDC15 DHRS3 TMEM164 LIMK2 BTN3A3 TRIM15 IGF2BP3 TRAF3IP3 H4C4 TYROBP BLTP2 TADA1 FLT3LG PNRC2 HCRT ADORA2B FAM78A LUC7L2 SLFN5 STK38 ZNF318 SMAD2 ATAD1 CEP63 SEMA3A SREBF2 BSPRY WDR91 CTH TMPRSS3 KLHL27 ZBTB33 HDAC2 TNFRSF10B CACNB3 EXOSC4 GYG1 P2RX4 IGL GCH1 CBX6 CSPP1 RPL22L1 NDUFA2 DGKZ PDZRN4 FAR1 HSP90AA1 LDHA TCN2 NDFIP2 AFTPH FYRD1 PRKCI CD320 DISC1 CTBP1 BCL11A DDX23 ZKSCAN8 LNPEP UCHL3 CHST11 CCL2 SIDT2 B3GNT3 GSK3B FAHD2A RBFA RASSF1 MXD3 ZNFX1 FGD2 FHOD1 PTGIR MIGA2 FRAT1 IL2RG CXCR4 RASA1 NPHP4 FCHO1 FABP6 RCHY1 NFE2L1 PYHIN1 LSM4 WNK1 MAP3K6 CD34 RORC VAT1 OTULIN MS4A7 OVOL1 AKAP7 RNASET2 STIM1 MCEMP1 KDSR PKN2 MLKL LY9 CHD4 ZBTB4 RBFOX1 NTRK3 ZNF398 SPARC ACBD4 DMC1 RPS11 CHEK1 EMP3 E2F2 TTLL6 TRAF2 BCL6 AMER1 CDK19 RAB5A FXYD5 OSGIN2 SPAG8 ARHGAP15 PRP4K H4C8 BCAR3 RAPGEF1 XRCC4 SLC25A17 CYP51A1 HPS3 TRABD PLA2G4D ARL3 ARAP2 TUT7 CNOT12 AVPR2 POLR2B MUC1 GCA RNASE4 FAM90A1 TFRC SPICE1 PTK2 R3HCC1 TRPM7 ZC3H12A VAV2 ANKRD13D JAML ZDHHC23 WDFY4 BIRC7 EPS8 MRPS18A TDRD7 S100A6 TARP CD300A MRPL53 TRIM8 ANLN STARD10 BTK RBL2 HELQ TNFRSF18 S100A2 CD3E SULT1A4 DAXX USP43 CNOT6L ERAP1 SLC25A45 NCOA3 ZNF165 DHX36 BPI SPATA31G1 SPP1 DYNLT1 ZNF513 NDUFA1 CCR7 PIGF ATM ABI1 PITPNB STOM ANKRD40 RICTOR DENND6A ZNF76 MTDH PUSL1 RAP2C COX7A2 KAZALD1 RBM25 PSD4 HSPA8 SMARCB1 AP5S1 TMSB10 MTA2 SEPTIN6 NRM CCZ1B CEP20 PNISR HCFC2 CNOT4 TTL GSE1 SIGLEC12 MNS1 BPTF ZCCHC3 ZNF467 PRKAR2A HSP90B1 OARD1 EIF4E SNX20 KCNH2 GRAP TTC16 PLEKHG4 RPL23A POLR3E ZNF341 TMEM71 SIPA1 RARA ZDHHC9 SLC15A3 UHRF2 JUNB ZNF565 HNRNPD GAPDH PRRC2A ARHGEF7 CRYBG3 FTH1 TMEM141 PGK1 YWHAQ MICAL1 PRELID1 USPL1 SRFBP1 RABGAP1L UBLCP1 GP6 EXOC5 CCNT1 FAM114A2 STX1B CD101 CTNNB1 TNS4 CST9 EIF3J SRRM2 FUCA2 PITPNM2 SVIL ADAM19 PPIL4 PEX3 NOG ATF7IP ITGB3BP TMEM88 SCFD2 AARS1 FBXO15 RPL17 HRH2 PDSS2 TRIP10 C6orf47 TPR GNG2 NLN SKP1 F8A1 APBA2 WBP1 POGLUT3 CDC42EP3 SSX2IP CARHSP1 APLP2 ERO1B ARIH2 IGFBP6 TOP2A ABHD6 SPRED2 MAP2K1 NNT SCAMP2 RBX1 TLE3 GSR CPEB4 PODXL TOP2B MAZ IAPP PHC2 ELL3 MRPS28 TIMP1 NRDC COPS4 SPHK1 PPIA CALM2 ARL6IP6 MGAT1 AIDA ARID2 G6PD PLEKHG6 B4GALT1 FUS CCDC88B CCNL1 PSEN1 CDC42SE1 TTC9C APC VEGFA MAD2L1 ANK3 PPP1R11 CDK11A EIF2AK1 PPM1K ZBTB18 PDLIM5 BRWD1 FAM177A1 RABGEF1 MAPRE1 LAPTM4A TEX2 GNPAT CUX2 G3BP1 INPP5A HLA-E NELFA FGF9 MDN1 PROCA1 CCAR2 PTPN9 TACC3 ANXA4 TSC22D3 SUCLG1 NFE2L2 MEMO1 UBL7 PER1 CMKLR2 PDAP1 ETFA G2E3 PLP2 SPTBN1 PRPSAP1 MFAP1 TSPAN32 HOXA1 ACAT1 GLA IRAK2 TTYH3 EPS8L1 IL32 RFX5 TMEM127 MBNL3 SNX3 CYP20A1 SLC25A23 MED14 RUNX1 RNF44 LMO2 ME3 CTDSPL CLDN14 CCNI KLRK1 PCSK5 WDR81 SCYL3 HOXA5 CIDEC BRIP1 NUP153 HEBP1 HSPA4L ABLIM1 IFNAR1 ZNF562 KLF6 NIPA2 NDUFS2 SCHIP1 MYB LSM14B TIMM44 ATP11A IER5L BORCS6 PFKFB3 S100A11 HSPD1 BPNT1 ORAI2 ATP9B HSD17B4 USP49 ADD3 RPS6KA1 NAA16 KPNA5 TOP1MT UBASH3B NGLY1 RSL24D1 ALDOA UNC13D F11R ITGB1BP1 LZTS2 PELO PTPRS SLC39A3 ZFP36L1 L3HYPDH MORF4L1 PLAGL1 THAP1 TNIP1 SYTL3 CDKN3 CENPC ANKRD17 EFNB3 CSTA CAND1 CDCA7 BRF1

Column: pgen.1000275.s007.xls-Table_S7-Unnamed_2
Caption: hybridized to the Chr. 19 Array. H3K4me3 peaks clustered in the proximity of TSS (**Table S7**)  H3K4me3 regions on chromosome 19 in U937-AE cells.(0.15 MB XLS)  Click here for additional data file
Genes (454): TRIM28 GPATCH1 NUCB1 CHAF1A ZNF420 SUGP1 NDUFS7 SIPA1L3 ZNF428 AKT1S1 TNPO2 ZNF83 ADGRE2 ZNF587 KLF1 CD37 AKAP8 EIF3K COLGALT1 OAZ1 HMG20B PPFIA3 TLE6 AP2A1 GPX4 ANKLE1 VAV1 DHPS CNN2 MRPL34 MED25 GRAMD1A HOOK2 TIMM44 GPI RFXANK LENG1 SAFB RAB8A DPP9 DDX39A FBXL12 PLAUR ZSWIM4 APBA3 SGTA ZNF552 MICOS13 BCKDHA PGLYRP2 EGLN2 USE1 TMED1 C19orf25 ZSCAN22 MBD3 PDCD5 PAK4 RAD23A ARHGEF18 FBL ZC3H4 ZNF543 GET3 COX6B1 SLC25A23 MIER2 FBXO46 ZNF17 POLRMT DOHH LENG8 ZNF671 ERCC2 PLEKHJ1 LSM4 UBA2 ACTMAP ZNF8 COQ8B SMIM7 POLR1G ATP13A1 LTBP4 TGFB1 ZNF473 ZNF317 PTOV1 FLT3LG ZNF580 ICAM4 AKAP8L SHKBP1 FARSA LAIR1 STK11 PPP5C ZFP36 HAUS8 RANBP3 CD33 ZNF160 ZNF536 ZNF561 HNRNPL ZNF616 ETHE1 TPM4 LIN37 ZNF221 FAM32A KLF16 CLASRP TMEM147 ADGRL1 PLD3 IL12RB1 ZNF551 MED16 ZNF134 WDR83OS CLPP DAZAP1 SAFB2 BLVRB ZNF211 GTF2F1 DDA1 FKBP8 UQCRFS1 MAP1S KCNN4 DOT1L PIP5K1C UBL5 FKRP EMP3 TNFSF14 KMT5C CD320 UPF1 ARHGEF1 GCDH SIRT2 DNMT1 LONP1 SLC39A3 YIF1B HSD17B14 GEMIN7 CARD8 HNRNPM ZNF274 NFKBID MFSD12 CEBPG ZNF121 SLC17A7 SH3GL1 CEBPA RPS5 SAMD4B ELL ZNF28 LRG1 ZNF180 ZNF548 IRF3 CNOT3 GNA15 NR2C2AP FCHO1 U2AF1L4 DMWD SERTAD3 SAE1 KLHL26 ZNF226 EEF2 ZNF614 R3HDM4 ZNF266 DAPK3 DUS3L WDR18 TYK2 NFIX S1PR4 VRK3 WDR62 RPS19 DHX34 TCF23 DENND1C NECTIN2 GADD45B MKNK2 CIC PRKCSH TECR MRPS12 ZNF526 PAF1 XRCC1 SLC1A5 RNF126 ZNF227 C19orf53 RPS11 HOMER3 ZNF136 TMEM145 MAP2K2 ILF3 CLPTM1 ZNF296 UHRF1 ALDH16A1 SIGLEC7 UQCR11 KEAP1 RPL28 ZNF468 MBOAT7 IER2 ICAM1 ATP5F1D SLC27A5 DNM2 PRKACA JOSD2 SIRT6 BCL2L12 POLR2I ZNF585A RPS28 IFI30 MCEMP1 MIDN DDX49 RAVER1 RPS9 QTRT1 ZNF146 OPA3 NDUFA13 ZNF417 LILRB1 AP2S1 CALR ZNF529 PRKD2 NDUFA11 ZNF419 ALKBH6 PRMT1 GRWD1 ZNF576 RAB4B JUNB MED26 TPGS1 SUPT5H PTBP1 GSK3A FOSB ZNF333 ASF1B ZBTB7A CHMP2A RNASEH2A MAN2B1 ZNF546 POLR2E CALM3 RPL18A ZBTB45 HSPBP1 GATAD2A PHLDB3 ZNF627 HCST ARRDC2 ZNF665 NUMBL ERF SPPL2B GYS1 BST2 SNRNP70 ZNF524 NCLN ZNF345 BLOC1S3 ZNF480 RPL36 LAIR2 ZNF573 EIF3G ZNF460 SNRPD2 CLEC11A ZNF649 KLF2 VASP SHANK1 ZNF416 ACTN4 PLIN3 GTPBP3 ETFB HRC HSH2D SBNO2 RUVBL2 ZNF559 PIAS4 UBE2S ZNF432 PRRG2 LMTK3 MLLT1 ZNF567 ABCA7 LSM14A ZNF574 HNRNPUL1 TIMM50 POP4 MAP2K7 TOMM40 KDELR1 FTL CDKN2D ZNF497 UBA52 PLEKHG2 ZNF225 ZNF555 PSMC4 ZNF320 U2AF2 ZNF230 PSMD8 ZNF566 ZNF583 PPP1R15A RPS16 ZNF549 ZNF547 ZNF584 NDUFA3 YIPF2 UBE2M LILRA2 GMFG DNAJB1 TRAPPC5 LYL1 XAB2 CERS4 GPR108 RPL13A ZNF565 MRPL4 KHSRP MCOLN1 PNPLA6 ELAVL1 DEDD2 IRGQ ZNF71 MPV17L2 DBP RPL18 ERCC1 AP3D1 ZNF235 CDC37 ZNF701 CTU1 SIN3B ZNF175 PVR TBCB SUGP2 GIPR NRTN PPP6R1 CCDC9 PRPF31 NOSIP BABAM1 UBXN6 EPOR ZNF383 EPN1 LDLR C19orf12 MYO1F TIPE1 KDM4B KANK2 NAPA ZNF575 EID2 PPP1R12C FXYD5 GADD45GIP1 LENG9 ECH1 TRMT1 NFIC ZNF260 PSENEN SF3A2 TNFSF9 PGLS TMEM259 GMIP TMEM205 TMEM38A ELOF1 MYADM LIG1 ZNF550 PPP2R1A RFX2 EML2 TIMM13 GP6 MZF1 ARHGAP45 CHERP ZNF557 ISOC2 SIGLEC12 ZNF224 SELENOW BSG REXO1 ATF5 ZNF507 ZNF581 CATSPERG SLC35E1 ABHD17A SMARCA4 PNKP CAPNS1 AKT2 HACL2 MYDGF ATG4D

Column: pgen.1000275.s003.xls-Table_S3-Symbol
Caption: for qPCR validation and confirmed microarray results in 90% of cases (Figure S3 and **Table S3**)  Validation of genes regulated by AML1/ETO.(0.03 MB XLS)  Click here for additional data file
Genes (49): MNDA PIR HOXA9 FYN CDKN1B CXCL8 CD48 NFE2 RARA CCND1 ELANE GADD45B ITGAM JAG1 HOXA3 SPARC CBFA2T3 SEPTIN11 HOXA10 ID2 CBL E2F5 CD244 HOXA11 RPS19 SOX4 ARHGAP45 CEBPA BCL3 GAS1 CXCR4 HOXA7 OGG1 HCK JUN BHLHE40 CFD VEGFA ITGB2 MYO1F RUNX1 GAS6 RPS11 CDKN1A MPO AZU1 HOXA5 CAV1 PTPRR
